Paper: PMC7853626
Gene lists read by software from the paper's tables and supplementary files (Rummagene). Names were converted to human gene symbols, whatever the organism studied; row order is not kept.

Column: ijgm-14-319.nxml--Gene
Caption: genes studied and their role in the pathogenesis of ROHHAD syndrome are presented in **Table 1**  Candidate Genes in ROHHAD SyndromeASCL1BDNFHCRTHCRTR1HCRTR2HTR1ANECDINNTRK2OTPPACAPPHOX2BRAI1
Genes (10): ASCL1, HCRTR1, HCRT, NTRK2, HTR1A, BDNF, HCRTR2, OTP, RAI1, PHOX2B
